Paper: PMC9843944
Source: Rummagene, which extracts columns of genes from supplementary tables. Genes are given as human symbols even where the study used another organism, and not in the table's order.

Column: 10020_2023_Article_602.nxml--Gene
Caption: the RNA-Seq screening. Differentially expressed genes, retrieved from gene expression profiles of control and ACK**1**  List of genes included in the risk signatureAPOL1ARSAATG10ATG12ATG4ABCL2L1BNIP3LCAPNS1CX3CL1DAPK2EEF2KEIF2S1EIF4G1GNAI3KLHL24MAPK8IP1MBTPS2NLRC4PRKCDRELASIRT2SPHK1ST13
Genes (23): APOL1, ARSA, ATG10, ATG12, ATG4A, BCL2L1, BNIP3L, CAPNS1, CX3CL1, DAPK2, EEF2K, EIF2S1, EIF4G1, GNAI3, KLHL24, MAPK8IP1, MBTPS2, NLRC4, PRKCD, RELA, SIRT2, SPHK1, ST13
